Paper: PMC10628858
Gene lists read by software from the paper's tables and supplementary files (Rummagene). Names were converted to human gene symbols, whatever the organism studied; row order is not kept.

Column: DT-052-D3DT02254D.nxml--Compound
Caption: average value as well as the standard error of the mean (SEM) reported in **Table 6**  Determined IC50 values for the four complexes (C1–C4), the precursors F1–F3 and artesunate against P. falciparum, NF54. Results are from three independent experiments performed in triplicate. Standard error of the mean (SEM) is also givenC1C2C3C4F1F2F3Artesunate
Genes (5): C2 C3 C4A F2 F3
